Paper: PMC12709520
Source: Rummagene, which extracts columns of genes from supplementary tables. Genes are given as human symbols even where the study used another organism, and not in the table's order.

Column: jbm-12-e99010075.nxml-Table_2-Gene
Genes (5): PIK3CA PTEN ARID1A KRAS HOXA10
